Paper: PMC7837273
Gene lists read by software from the paper's tables and supplementary files (Rummagene). Names were converted to human gene symbols, whatever the organism studied; row order is not kept.

Column: v1.xml-Table_1-Gene
Genes (10): ACVR1, CDK6, FOXO1, KEAP1, LRRK2, MCL1, MGA, POLD1, SMARCA4, TNC
